Paper: PMC4564374
Gene lists read by software from the paper's tables and supplementary files (Rummagene). Names were converted to human gene symbols, whatever the organism studied; row order is not kept.

Column: v1.xml-Table_3-Unnamed_0
Genes (10): C12orf57, C2, C3, C4A, C5, C6, C7, C9, PLAC8, SUPT20H
